Paper: PMC10668469
Source: Rummagene, which extracts columns of genes from supplementary tables. Genes are given as human symbols even where the study used another organism, and not in the table's order.

Column: 12864_2023_9801_MOESM9_ESM.xlsx-common_protein10-Unnamed_0
Caption: samples of 10- and three samples of 18- week-old fetal hearts, respectively (Additional files **9**)  Additional file 9. Abundance of proteins detected across all 3 samples of 10 weeks old fetal hearts
Genes (333): ACAT1, ACO2, ACTA1, ACTB, ACTC1, ACTG1, ADPRHL1, AFG3L2, AFP, AHNAK, AHSG, AK1, AK3, ALB, ALDH6A1, ANXA1, ANXA11, ANXA2, ANXA3, ANXA5, ANXA6, APOE, ARL6IP5, ATP1A1, ATP1A3, ATP2A2, ATP2B4, ATP5F1A, ATP5F1B, ATP5F1D, ATP5PD, ATP5PO, CAMK2D, CAND1, CAP2, CAPZA2, CAPZB, CCT2, CCT3, CCT4, CCT5, CCT6A, CCT7, CCT8, CDH2, CFL1, CFL2, CKB, CKMT2, CLIC1, CLTC, CNBP, COL18A1, COX5A, COX5B, COX6B1, CPT1A, CRIP2, CRYAB, CS, CSRP3, CTNND1, CYC1, DDX17, DES, DHX9, DLD, DPYSL3, DSP, DSTN, DUSP3, DYNC1H1, ECI2, EEF1A1, EEF1A2, EEF1B2, EEF1G, EEF2, EHD4, EIF4A1, EIF4A3, ENO1, ENO3, ETFA, ETFB, FARSA, FAU, FBN1, FBN2, FHL1, FHL2, FLNC, FUBP1, FXYD1, GAPDH, GDI2, GLUD1, GRHPR, GSTP1, H1-0, H1-1, H1-10, H1-2, H1-3, H1-4, H1-5, H2AC18, H2AZ1, H2BC12, H2BC5, H3C12, H4C14, HADHA, HADHB, HBA1, HBB, HBE1, HBZ, HDLBP, HINT1, HK1, HMGB1, HNRNPA0, HNRNPA2B1, HNRNPA3, HNRNPC, HNRNPD, HNRNPDL, HNRNPF, HNRNPH1, HNRNPK, HNRNPM, HNRNPU, HP1BP3, HSDL2, HSP90AA1, HSP90AB1, HSP90B1, HSPA1A, HSPA9, HSPB1, HSPB2, HSPB7, HSPD1, HSPG2, IDH2, IDH3A, IGF2BP1, ITGB1, JUP, KCTD12, KHDRBS1, KHSRP, KPNA2, LAMC1, LDB3, LDHA, LGALS1, LMNA, LMNB2, LRRC47, LRRFIP1, MACROH2A1, MAP4, MAPK1IP1L, MARCKSL1, MATR3, MCM4, MLIP, MSN, MT-CO2, MTHFD1, MYBPC3, MYH6, MYH7, MYL2, MYL3, MYL4, MYL6, MYL7, MYL9, MYOM1, MYOZ2, NACA, NDUFA7, NDUFB4, NDUFS3, NDUFS6, NEBL, NES, NEXN, NID1, NIPSNAP2, NNT, NONO, NPM1, OPA1, P4HB, PABPN1, PAICS, PARK7, PCBP1, PCBP2, PDCD5, PDHB, PDIA3, PDIA6, PDLIM1, PDLIM3, PDLIM5, PFKP, PFN1, PGK1, PHB1, PHB2, PHGDH, PKM, PKP2, PLEC, PLIN3, PLN, PPP1CB, PPP1R12A, PPP2R1A, PRDX1, PRDX2, PRDX5, PRDX6, PRKAR1A, PRKDC, PSMD2, PTBP1, PTBP2, PTMA, PYGB, QKI, RAN, RBM14, RBM3, RPL10, RPL14, RPL23A, RPL24, RPL3, RPL4, RPL6, RPL7, RPL7A, RPS11, RPS12, RPS14, RPS17, RPS18, RPS19, RPS21, RPS28, RPS3, RPS3A, RPS5, RPS6, RPS7, RPS8, RPSA, RUVBL2, SCFD1, SDHA, SEC61G, SERBP1, SERPINH1, SFPQ, SGTA, SLC25A11, SLC25A3, SLC25A4, SLC25A5, SLC25A6, SLC2A1, SMPX, SORBS2, SPTAN1, SPTBN1, SRP14, SRP9, SRSF2, SRSF3, SRSF6, STIP1, STMN1, SYNPO2L, TAGLN, TARDBP, TCP1, TGFB1I1, TGM2, TJP1, TLN1, TLN2, TMED10, TMOD1, TMSB10, TNNI1, TNNI3, TNNT2, TPM1, TRIM28, TTN, TUBA1A, TUBA1B, TUBA3E, TUBB, TUBB2A, TUBB4B, TUBB6, TUFM, UBA1, UBE2V1, UNC45B, UQCRC1, UQCRC2, UQCRFS1, UQCRH, UQCRQ, USP5, VCL, VCP, VDAC1, VIM, VTN, XIRP1, YWHAB, YWHAH, YWHAQ, YWHAZ

Column: 12864_2023_9801_MOESM10_ESM.xlsx-common_protein18-Unnamed_0
Caption: miRNAs, we examined global protein profiles obtained through liquid chromatography-tandem mass spectrometry (LC-MS/MS) on **10**  Additional file 10. Abundance of proteins detected across all 3 samples of 18 weeks old fetal hearts
Genes (393): ABHD11, ACAA2, ACADM, ACADS, ACAT1, ACO2, ACSF2, ACTA1, ACTA2, ACTB, ACTBL2, ACTC1, ACTG1, ADD1, ADPRHL1, AFG3L2, AFP, AHNAK, AHSG, AK1, AK3, AKAP1, ALB, ALDH4A1, ALDH6A1, ALDH7A1, ALDOC, ANK3, ANXA1, ANXA2, ANXA5, ANXA6, ARHGAP1, ARHGDIA, ARL6IP5, ATAD3A, ATP1A1, ATP1A3, ATP2A2, ATP2B4, ATP5F1A, ATP5F1B, ATP5F1C, ATP5F1D, ATP5ME, ATP5MF, ATP5MG, ATP5PD, ATP5PO, BAX, C3, CAMK2D, CAND1, CANX, CAP2, CAPZB, CAST, CAVIN1, CCT2, CCT3, CCT4, CCT5, CCT6A, CCT7, CCT8, CD81, CDH2, CFL1, CFL2, CHCHD3, CHMP5, CKAP4, CKB, CKM, CKMT2, CLIC1, CLIC4, CLTC, CNBP, COMT, COQ3, COX5A, COX5B, COX6B1, COX6C, CRIP2, CRYAB, CS, CSE1L, CSRP3, CTNNA1, CTNND1, CYC1, DDX1, DDX17, DES, DLAT, DLD, DNM1L, DPYSL2, DPYSL3, DSTN, DUSP3, DYNC1H1, DYNC1LI2, ECI2, EDF1, EEF1A1, EEF1A2, EEF2, EHD1, EHD2, EHD4, EIF4A1, EIF4A3, EIF5A, ENO1, ENO3, ESD, ETFA, ETFB, FARP1, FARSA, FBN2, FERMT2, FHL1, FHL2, FLNA, FLNC, FUBP1, FXYD1, GANAB, GAPDH, GLRX, GLUD1, GNA14, GNB2, GPD1L, GRHPR, GSTO1, GSTP1, GYS1, H1-2, H1-4, H2BC21, HADHA, HADHB, HBA1, HBB, HBE1, HBZ, HDHD5, HINT1, HK1, HMGB2, HNRNPA1, HNRNPA2B1, HNRNPC, HNRNPD, HNRNPH1, HNRNPK, HNRNPM, HNRNPU, HP1BP3, HSD17B10, HSDL2, HSP90AA1, HSP90AB1, HSP90B1, HSPA1A, HSPA5, HSPB1, HSPB2, HSPB3, HSPB6, HSPB7, HSPD1, HUWE1, IDH2, IDH3A, ILK, IPO9, IRF2BPL, ITGB1, JUP, KCTD12, KHSRP, KIF5B, KTN1, LAMA2, LAMC1, LARS1, LDB3, LDHA, LDHD, LGALS1, LONP1, LRPPRC, LRRC47, MAOB, MAP1S, MAP4, MAPK1IP1L, MATR3, MCCC2, MGST3, MLIP, MPST, MSN, MT-CO2, MTHFD1, MYBPC3, MYH7, MYH9, MYL2, MYL3, MYL4, MYL7, MYOM1, MYOZ2, NAP1L1, NARS1, NASP, NDUFA10, NDUFA13, NDUFA2, NDUFA7, NDUFA8, NDUFB4, NDUFC2, NDUFS1, NDUFS3, NDUFS6, NEBL, NEXN, NID1, NIPSNAP2, NNT, NONO, NPM1, NT5C, NUCLEOLIN, NUP93, OPA1, OXCT1, P4HB, PARK7, PARP1, PCBP1, PCBP2, PDCD5, PDCD6IP, PDHA1, PDHB, PDIA3, PDIA6, PDK1, PDLIM1, PDLIM5, PFKL, PFKM, PFKP, PFN1, PGK1, PGLS, PHB1, PHGDH, PKM, PKP2, PLIN3, PLN, PPP1CC, PPP1R12A, PPP2CA, PPP2R1A, PRDX1, PRDX2, PRDX3, PRDX5, PRDX6, PRKAR1A, PRKDC, PSMC2, PSMC6, PSMD12, PTMA, PYGB, RAB21, RAN, RBM3, RHOA, RNH1, RPL13, RPL14, RPL18, RPL24, RPL27A, RPL3, RPL38, RPL4, RPL6, RPL7, RPN1, RPS12, RPS17, RPS20, RPS21, RPS27A, RPS3, RPS3A, RPS6, RPS7, RPSA, RTCA, RTCB, RTN4, RUVBL2, SARNP, SDHA, SERPINH1, SFPQ, SLC25A11, SLC25A12, SLC25A3, SLC25A4, SLC25A5, SLC25A6, SLC2A1, SLC8A1, SLIRP, SMPX, SNTA1, SORBS2, SPTBN1, SRL, SRP14, ST13, STIP1, STMN1, STRN, SUCLA2, SUCLG2, SUGT1, SURF4, TALDO1, TCP1, TF, TFRC, TGFB1I1, TGM2, TLN1, TLN2, TMED10, TMPO, TMSB10, TNNI1, TNNI3, TOMM70, TPM1, TPM2, TPM3, TPT1, TRIM28, TTN, TUBA1B, TUBA3E, TUBB, TUBB2A, TUBB4A, TUBB4B, TUBB6, TUFM, UBA1, UBE2N, UBE2V1, UGP2, UNC45B, UQCRC1, UQCRC2, UQCRFS1, UQCRH, UQCRQ, USP5, VCP, VDAC1, VIM, XIRP1, XRCC5, XRCC6, YWHAH, YWHAQ, YWHAZ, ZYX

Column: 12864_2023_9801_MOESM1_ESM.xlsx-Sheet1-Gravidy
Caption: develops, we sequenced small RNA libraries from 37 human fetal hearts between 8 and **1**  Additional file 1. Sample information of 37 fetal hearts used in the study
Genes (6): BAG6, C6orf47, CLIC1, GPANK1, MSH5, PRB3

Column: 12864_2023_9801_MOESM11_ESM.xlsx-Sheet_1-Additional_file_11_significant_differentially_abundant_proteins_identified_as_miRNA_targets
Caption: proteins encoded by upregulated mRNAs were enriched in 18-week-old hearts (Fig. 6A, Additional file **11**)  Additional file 11 Significant differentially abundant proteins (P value < 0.05) identified as miRNA targets
Genes (26): ACAT1, ALDH6A1, ARL6IP5, ATP2A2, CKMT2, COX6B1, CYC1, EEF1A2, FBN2, FHL1, FHL2, HADHA, HADHB, HBZ, HNRNPA2B1, HSDL2, MYOZ2, PARK7, PDLIM5, PFKP, PRDX5, PYGB, SDHA, SFPQ, SLC25A4, UQCRC1
